Source: Rummagene, which extracts columns of genes from supplementary tables. Genes are given as human symbols even where the study used another organism, and not in the table's order.

Genes (20): ATP2B2, CCAR1, CLSTN2, DDHD1, EHD1, EVC2, GSTM3, KLF4, KMT2C, MACF1, MTF2, NCOR2, PFKP, PITRM1, RAPGEF2, SEC61A1, UNC13B, USP53, UVRAG, XPO4
Column: nihms-1543216.nxml--Gene
Caption: missense variants, of which 97 were annotated as missense damaging mutations (supplementary Table 2). **Table 1**  De Novo Loss-of-Function (LoF) in the combined sampleATP2B2PFKPPITRM1CCAR1MTF2NCOR2RAPGEF2CLSTN2USP53SEC61A1EVC2GSTM3EHD1UVRAGXPO4DDHD1KMT2CKLF4UNC13BMACF1

Genes (2274): A4GALT, AAK1, AARS2, ABCA1, ABCA12, ABCA4, ABCA5, ABCB4, ABCB5, ABCB6, ABCC12, ABCC4, ABCG2, ABCG8, ABHD18, ABHD2, ABHD3, ABHD5, ABHD6, ABI3BP, ABLIM1, ABLIM2, ACAA2, ACAP2, ACER1, ACOXL, ACP6, ACRV1, ACSL6, ACSS3, ACTB, ACTL6B, ACTN4, ACTRT2, ACVR1, ACYP2, ADAD1, ADAM12, ADAM18, ADAM19, ADAM2, ADAM22, ADAM32, ADAMTS12, ADAMTS13, ADAMTS15, ADAMTS16, ADAMTS17, ADAMTS18, ADAMTS5, ADAMTS9, ADAMTSL1, ADAMTSL3, ADARB2, ADCK1, ADCY1, ADCY2, ADCY3, ADCY5, ADCYAP1R1, ADGRA3, ADGRB1, ADGRB3, ADGRG5, ADGRG6, ADGRG7, ADGRL1, ADGRL2, ADGRL3, ADGRL4, ADGRV1, ADK, ADM2, ADPRHL1, ADRA1D, AFF3, AFG3L2, AGA, AGAP1, AGBL1, AGBL4, AGFG1, AGFG2, AGMO, AGPAT3, AGTPBP1, AGTR1, AHCTF1, AHCYL2, AHDC1, AHI1, AHNAK, AIFM3, AIG1, AIMP1, AK3, AK8, AKAP19, AKAP9, AKR1A1, AKR1C1, AKR1C4, ALG5, ALK, ALKAL1, ALKBH1, ALMS1, ALPK2, ALPL, ALX4, AMFR, AMPD1, AMPH, AMTN, ANAPC13, ANK1, ANK2, ANK3, ANKH, ANKHD1-EIF4EBP3, ANKIB1, ANKRD10, ANKRD18A, ANKRD20A1, ANKRD24, ANKRD30B, ANKRD30BL, ANKRD33B, ANKRD34C, ANKRD44, ANKRD6, ANKS1B, ANKS6, ANO1, ANO3, ANO7, ANO9, ANXA7, AOPEP, APBA1, APBB2, APC2, APCDD1, APOC4, APOL1, APOLD1, APP, APPL1, AQP8, ARB2A, ARFGAP1, ARFGEF3, ARHGAP12, ARHGAP15, ARHGAP21, ARHGAP24, ARHGAP26, ARHGAP28, ARHGAP42, ARHGEF10, ARHGEF28, ARHGEF33, ARHGEF5, ARID1A, ARID1B, ARID3A, ARID4A, ARL6, ARMC3, ARMH3, ARMH4, ARNT2, ARPP21, ARRB2, ARRDC4, ASAH2B, ASAP1, ASAP2, ASAP3, ASB15, ASB16, ASCC1, ASCC3, ASCL5, ASIC2, ASPH, ASTN2, ATAD1, ATE1, ATG4D, ATG7, ATL1, ATOH8, ATOSA, ATP10B, ATP11A, ATP12A, ATP13A1, ATP1B3, ATP2B2, ATP4B, ATP8A1, ATP8A2, ATP8B2, ATP9B, ATRNL1, ATXN1, ATXN3, AUH, AUTS2, AVEN, B3GAT2, B3GLCT, B4GALT6, BABAM2, BACH1, BANK1, BARX2, BAZ2B, BBS2, BCL2, BCL2L15, BCL9, BCO1, BDH1, BEND3, BHLHE40, BICD1, BIN3, BLOC1S2, BLTP1, BMERB1, BMP1, BMP5, BMP7, BMPER, BNC2, BOP1, BPTF, BRAF, BRD4, BRF2, BRINP3, BRIP1, BRSK2, BTBD10, BTG2, BTN1A1, BTN3A3, C10orf67, C10orf90, C12orf76, C16orf89, C19orf12, C19orf25, C1orf116, C1orf21, C2CD3, C5orf22, C7, C8orf34, C8orf44-SGK3, C8orf48, CAAP1, CABIN1, CACHD1, CACNA1A, CACNA1C, CACNA1D, CACNA2D1, CACNA2D2, CACNA2D3, CACNB2, CACNB4, CADM2, CAGE1, CALCOCO2, CALCR, CALD1, CALN1, CAMK4, CAMKMT, CAMTA1, CAND2, CANT1, CANX, CAPN13, CAPN15, CAPN2, CARD6, CARM1, CARMIL1, CASKIN1, CASP8, CASZ1, CATSPERT, CBFA2T3, CBLB, CCAR1, CCDC102B, CCDC141, CCDC148, CCDC149, CCDC171, CCDC172, CCDC175, CCDC178, CCDC181, CCDC191, CCDC40, CCDC47, CCDC57, CCDC63, CCDC70, CCDC81, CCDC85A, CCDC88C, CCDC89, CCM2, CCNB1IP1, CCNJ, CCNY, CCSER1, CCSER2, CD180, CD2, CD22, CD274, CD2AP, CD36, CD3G, CD4, CD59, CD86, CD8A, CDC14A, CDC42BPB, CDC45, CDH11, CDH12, CDH13, CDH18, CDH2, CDH4, CDH7, CDH9, CDIN1, CDK14, CDK15, CDK7, CDKAL1, CDON, CDRT15, CDT1, CEACAM16, CECR2, CELF1, CELF4, CENPE, CENPT, CENPU, CEP112, CEP126, CEP128, CEP162, CEP170, CEP44, CEP57L1, CEP70, CEP78, CEP85, CEP89, CEPT1, CERS6, CES5A, CFAP299, CFAP43, CFAP44, CFAP61, CFAP92, CFH, CFHR2, CFI, CHCHD3, CHCHD6, CHD5, CHGB, CHID1, CHL1, CHN2, CHP1, CHRDL2, CHRM3, CHRM4, CHRM5, CHST10, CHST11, CHST12, CHST9, CIRBP, CIRSR, CKAP5, CLCN3, CLDN11, CLIC5, CLIP1, CLNK, CLNS1A, CLOCK, CLPB, CLPTM1L, CLPX, CLSTN2, CLVS1, CLYBL, CMTM6, CNBD1, CNDP1, CNGB3, CNIH1, CNIH3, CNKSR3, CNMD, CNOT1, CNOT3, CNOT4, CNOT6, CNTLN, CNTN3, CNTN4, CNTN5, CNTN6, CNTNAP2, CNTNAP5, CNTRL, COG5, COL11A1, COL11A2, COL19A1, COL22A1, COL23A1, COL4A3, COL5A1, COL6A5, COL6A6, COL7A1, COL8A1, COLEC10, COLGALT2, COMMD3, COMT, COQ8B, COTL1, COX10, COX15, COX7B2, CPA6, CPEB3, CPED1, CPNE4, CPNE8, CPPED1, CPZ, CRACD, CRADD, CRAT, CRB1, CREB1, CREBRF, CRISPLD2, CROT, CRTC2, CRX, CRYBA1, CRYGN, CRYZ, CSAD, CSH1, CSMD1, CSMD2, CSMD3, CSNK1E, CSNK1G1, CSNK1G3, CST4, CSTPP1, CTCFL, CTH, CTIF, CTNNA1, CTNNA2, CTNNA3, CTNNAL1, CTNNB1, CTNNBIP1, CTNND1, CTPS1, CTSC, CTSL, CTTNBP2, CUBN, CUEDC1, CUL5, CUX1, CUX2, CWF19L2, CXCL1, CXCL3, CYB561D2, CYB5R1, CYCS, CYFIP1, CYP26C1, CYP3A43, CYP4F3, CYP7B1, CYSTM1, CYTH3, D2HGDH, DAAM1, DAB2IP, DACH1, DAG1, DAPK1, DAPK2, DAPP1, DBN1, DCAF5, DCAF6, DCANP1, DCC, DCDC1, DCLK1, DCPS, DDAH1, DDAH2, DDR2, DDX17, DDX24, DDX6, DEFB112, DENND1A, DENND2B, DENND4A, DENND5A, DEPDC1B, DERA, DFFB, DGKB, DGKD, DGKI, DHH, DHRS7B, DHX35, DHX37, DHX57, DIAPH3, DIS3L2, DISC1, DLC1, DLG1, DLG2, DLG4, DLGAP1, DLGAP2, DLGAP4, DLL4, DMXL2, DNAH10, DNAH11, DNAH14, DNAH2, DNAH3, DNAH5, DNAH6, DNAH8, DNAI1, DNAI3, DNAJA4, DNAJC10, DNAJC13, DNAJC15, DNAJC18, DNAJC5, DNAJC5B, DNASE1, DNLZ, DNM3, DNMT3B, DOCK1, DOCK10, DOCK7, DOCK8, DOHH, DOK6, DOP1A, DORIP1, DPF3, DPH6, DPH7, DPP10, DPP6, DPPA2, DPY19L4, DPYS, DPYSL5, DR1, DRD2, DSCAM, DSCAML1, DSEL, DST, DTHD1, DTNA, DTWD1, DTX1, DUSP16, DUSP7, DYM, DYNLT5, DYSF, DZIP3, EBF1, EBF2, ECPAS, ECRG4, EDAR, EDN3, EEFSEC, EEPD1, EFHB, EHD1, EHMT1, EIF2B2, EIF4G3, EIF6, ELAPOR1, ELK3, ELMO1, ELMO2, ELP4, EMC7, EML1, EML3, EML4, EML6, ENOX1, ENPP3, ENTPD1, ENTPD5, ENTREP2, EP400, EPC2, EPCAM, EPG5, EPHA2, EPHA4, EPHA6, EPHA8, EPHB1, EPHB2, EPM2A, EPRS1, EPS15L1, EPSTI1, ERBB4, ERBIN, ERC2, ERCC6, ERGIC2, ERICH1, ERICH6, ESAM, ESF1, ESR1, ESRRG, ESYT2, ESYT3, ETAA1, EVA1C, EVC, EVC2, EVI2B, EVI5, EXOC2, EXOC4, EXOC5, EXOC6B, EXPH5, EXT1, EXTL1, EXTL3, EYA2, EYA4, EYS, F13A1, FA2H, FAF1, FAF2, FAH, FAM107B, FAM110B, FAM133B, FAM168B, FAM171A1, FAM178B, FAM193A, FAM193B, FAM204A, FAM216B, FAM217A, FAM227A, FAM227B, FAM3D, FAM76A, FAM78B, FANK1, FAT1, FAT2, FAT3, FAT4, FAXC, FBN1, FBN2, FBRSL1, FBXL13, FBXL17, FBXL7, FBXO38, FBXO42, FBXO46, FBXW10, FBXW11, FBXW2, FBXW7, FCAMR, FCHO2, FCHSD2, FCRL4, FER, FEZ2, FGF14, FGF2, FGF22, FGFR1, FGFRL1, FGR, FHDC1, FHIP1B, FHIP2A, FHIT, FHOD3, FIGN, FILIP1L, FIP1L1, FKBP15, FKBP5, FLI1, FLOT2, FLRT2, FLT1, FLT3LG, FMC1-LUC7L2, FMN2, FMO4, FN3K, FOCAD, FOXG1, FOXO1, FOXP1, FPGT-TNNI3K, FREM1, FREM2, FRMD1, FRMD4A, FRMD4B, FRY, FRYL, FSCN3, FSD1, FSIP1, FSTL4, FTO, FUT8, FXR1, FXYD4, FYB1, GABBR1, GABBR2, GABPB1, GABRA5, GABRB1, GABRB3, GABRG3, GABRP, GAD2, GALNT10, GALNT13, GALNT16, GALNT17, GALNTL6, GAP43, GAPVD1, GAR1, GAREM1, GARIN6, GAS7, GATB, GBE1, GCA, GCNT1, GCNT2, GFI1, GFPT1, GFPT2, GFRA1, GGA1, GHRH, GIMAP6, GJB3, GKAP1, GLDC, GLRB, GLS, GLYR1, GMDS, GMEB1, GNA14, GNAI1, GNAI3, GNAL, GNAO1, GNAQ, GNAT3, GNG12, GNG7, GNG8, GNPTAB, GOLGA2, GOLGA4, GOLGA5, GOLM1, GON4L, GP2, GPATCH8, GPC6, GPHA2, GPHN, GPM6A, GPNMB, GPR137B, GPR141, GPR150, GPR155, GPR17, GPR35, GPR39, GPR61, GPR85, GRAMD1A, GRAMD4, GREB1L, GRHL2, GRIA1, GRID1, GRID2, GRID2IP, GRIK2, GRIN2A, GRK5, GRK7, GRM1, GRM4, GRM5, GRM7, GRM8, GRSF1, GSDME, GSN, GSTA2, GTF2E2, GTF2F2, GTF2IRD2, GTF3C4, GULP1, GUSB, GYPA, H3C4, HACD3, HAL, HAND2, HCFC1R1, HCFC2, HCN1, HDAC4, HDAC9, HDHD2, HEATR5A, HECTD2, HECW2, HELB, HERC2, HERC3, HHIP, HIP1, HIVEP3, HJURP, HLTF, HMGB1, HMGB4, HMGCLL1, HNF4A, HNF4G, HNRNPA1L3, HNRNPC, HOOK1, HOPX, HORMAD2, HOXC10, HOXD4, HPS4, HPSE2, HRAS, HRCT1, HRH3, HROB, HS3ST4, HS6ST3, HSF2, HSPG2, HTR1D, HTRA1, HUNK, HYAL4, IBTK, ICA1, IER3IP1, IFITM2, IFNA13, IFNE, IFT140, IFT81, IGFBP1, IGFBP7, IGFL1, IGSF3, IKBIP, IKZF1, IKZF2, IKZF3, IL10RA, IL17A, IL20RB, IL21R, IL36B, IL37, ILF3, IMMP2L, IMPG1, INO80, INPP4B, INSC, INTS1, INTS2, INTS4, IP6K1, IPO4, IPO5, IPPK, IQCJ-SCHIP1, IQGAP2, IQSEC3, IRAK3, IRF2BP1, IRX2, ISOC1, ITFG1, ITGA8, ITGA9, ITGB3, ITGB4, ITGB5, ITGB8, ITGBL1, ITSN2, IVNS1ABP, JAGN1, JAKMIP2, JAM2, JAZF1, JOSD1, JPH1, KALRN, KANK1, KANK2, KANK4, KANSL1, KAT6B, KATNBL1, KAZN, KBTBD2, KCNAB1, KCNB1, KCND2, KCNH1, KCNH5, KCNH6, KCNH7, KCNIP4, KCNJ1, KCNMA1, KCNN3, KCNQ1, KCNQ2, KCNQ3, KCNQ5, KCNU1, KCTD19, KCTD7, KDM1A, KDM2B, KDM4B, KDM5B, KHDRBS2, KIAA0232, KIAA0319L, KIAA0586, KIAA0930, KIAA1217, KIAA1328, KIAA1549L, KIAA1671, KIAA1958, KIF12, KIF16B, KIF2C, KIF5B, KIFAP3, KIZ, KLF13, KLF15, KLHDC10, KLHDC4, KLHL27, KLHL29, KLHL7, KLHL8, KLK5, KLRD1, KMT2C, KPNA5, KRT16, KRT23, KRT5, KRT72, KRTAP9-1, KRTCAP3, KSR1, KSR2, KYAT1, LAMA2, LAMA3, LAMB1, LAMC1, LANCL2, LARGE1, LARP1B, LCE1A, LCK, LCN1, LCOR, LCORL, LDB3, LDHD, LDLRAD3, LDLRAD4, LEF1, LEO1, LGALS1, LGALS3BP, LGR5, LHFPL3, LHPP, LINGO2, LIPA, LIPC, LMCD1, LMF1, LMO1, LMTK2, LNX1, LOXHD1, LPA, LPCAT1, LPIN1, LPP, LRCH1, LRFN5, LRP1B, LRP2, LRP6, LRRC4C, LRRC7, LRRC72, LRRC75B, LRRC9, LRRIQ1, LRRIQ3, LRRTM4, LSAMP, LSM1, LSM14A, LTBP1, LTO1, LURAP1L, LUZP1, LYAR, LYG2, MACF1, MACROD1, MACROD2, MAD1L1, MAG, MAGI1, MAGI2, MALL, MALRD1, MAMDC2, MAML2, MAN1A1, MAN2A1, MAP2K2, MAP7, MAPK1, MAPK8, MARCHF1, MARCO, MARK2, MAST3, MAST4, MBD5, MBIP, MBNL1, MCAM, MCC, MCF2L, MCF2L2, MCTP1, MCU, MDFIC, MDGA2, MDP1, ME3, MECOM, MED12L, MED13, MEF2A, MEGF11, MEGF9, MEIS3, MEMO1, MEOX2, METTL15, METTL16, METTL2A, MFSD8, MGAT4C, MGAT5B, MICAL2, MICAL3, MICU1, MICU2, MIDEAS, MIDN, MIPEP, MIPOL1, MKRN3, MLF1, MLF2, MLLT10, MME, MMP15, MOB3A, MORC1, MPHOSPH8, MPP4, MPP7, MPV17, MRNIP, MROH5, MROH9, MRPL18, MRPL30, MRPS22, MRTFA, MSANTD4, MSI2, MSMB, MTERF1, MTF2, MTFR1, MTHFD1L, MTMR6, MTR, MTSS2, MTUS2, MUC16, MUC19, MVB12B, MYBPC1, MYCBP2, MYH11, MYH9, MYLK4, MYO16, MYO1B, MYO1C, MYO1D, MYO1F, MYO3B, MYO5B, MYO6, MYRIP, MYT1, MYT1L, N4BP2L2, NAA16, NAALADL2, NALCN, NALF1, NANOS1, NAP1L1, NAT10, NAV1, NAV2, NAV3, NBAS, NBEA, NBPF10, NBPF3, NCALD, NCAM2, NCKAP5, NCOA1, NCOA2, NCOR1, NCOR2, NCS1, NDC1, NDE1, NDEL1, NDRG3, NDST1, NDST3, NDUFA12, NDUFC2, NECAP1, NEGR1, NEK1, NEK10, NEK7, NELL1, NELL2, NEMP1, NEUROD4, NF1, NFATC2IP, NFIA, NFIB, NFIX, NFX1, NGEF, NGF, NHEJ1, NIPAL3, NIPBL, NKAIN2, NKAIN3, NKX2-1, NLGN1, NLK, NLRP1, NLRP5, NME1-NME2, NMNAT2, NMT2, NOL4, NOL4L, NOS1, NOS1AP, NPAS2, NPAS3, NPAS4, NPHP1, NPIPA7, NPPC, NPSR1, NPTN, NR3C2, NR6A1, NRCAM, NRG1, NRG3, NRIP2, NRXN1, NRXN2, NRXN3, NSD3, NT5DC3, NT5E, NTAQ1, NTM, NTN4, NTNG1, NTRK2, NTRK3, NUCB2, NUDT16, NUP98, NXN, NXT1, NYAP2, OBP2A, OCA2, OCLN, ODAD2, OGA, ONECUT3, OPCML, OPN1SW, OPRD1, OPRM1, OR10AD1, OR10H3, OR13C4, OR13D1, OR1E2, OR1J2, OR1J4, OR2L13, OR2M5, OR4C15, OR4C6, OR4L1, OR4X2, OR5K1, ORC3, ORC4, OSBP2, OSBPL10, OSBPL9, OSMR, OTOF, OTOG, OTOGL, OTUB2, OTUD3, OTUD7A, OTULIN, OVOL2, OXSR1, OXTR, P2RY6, PACRG, PACS1, PACSIN2, PADI1, PALLD, PALM2AKAP2, PAM, PANK4, PARD3, PARD3B, PARG, PARN, PARP10, PARP8, PARVA, PARVB, PAX2, PAX3, PAX6, PBRM1, PBX1, PBX4, PBXIP1, PCBP3, PCDH15, PCDH17, PCDH7, PCDH9, PCDHA5, PCDHGA2, PCGF5, PCGF6, PCLO, PCNX1, PCP4L1, PCSK2, PCSK5, PCSK9, PCYT1A, PDCD1LG2, PDCL2, PDE11A, PDE1A, PDE1C, PDE4B, PDE4D, PDE7A, PDE8B, PDGFD, PDGFRB, PDIA3, PDS5A, PDSS1, PDXDC1, PDZRN4, PELI1, PELI2, PER3, PEX14, PEX26, PFKFB4, PFKL, PFKP, PGAP2, PGBD5, PGF, PGM3, PHACTR1, PHACTR2, PHACTR3, PHC1, PHC3, PHF20, PHF21A, PHLPP1, PHOX2B, PHYHIP, PI4KA, PID1, PIEZO2, PIGG, PIGN, PIK3C2G, PIK3C3, PIK3R1, PIKFYVE, PIP5K1B, PITPNM1, PITPNM2, PITRM1, PKDCC, PKHD1, PKIB, PKN1, PLA1A, PLA2G4A, PLAAT4, PLAGL1, PLAT, PLCB1, PLCB3, PLCB4, PLCH1, PLCL2, PLCZ1, PLEKHA4, PLEKHA7, PLEKHB2, PLEKHG1, PLEKHG4B, PLEKHH2, PLEKHM1, PLK5, PLPP4, PLPPR1, PLPPR4, PLSCR2, PLSCR5, PLXDC2, PLXNA2, PLXNA4, PNISR, PNPT1, POLA2, POLDIP3, POLE4, POLR1F, POLR3K, POM121L2, POMT1, POR, POT1, POU2F1, POU6F2, PPARG, PPFIA2, PPM1K, PPP1CB, PPP1CC, PPP1R12A, PPP1R12B, PPP1R12C, PPP1R2, PPP1R26, PPP1R9A, PPP2R2B, PPP3CA, PPP3CB, PPP4R4, PPP6R2, PRB1, PRCP, PRDM1, PRDM16, PRDM5, PRELID2, PREX1, PRICKLE1, PRICKLE2, PRIM2, PRKCB, PRKCE, PRKCH, PRKDC, PRKG1, PRKN, PRMT8, PRNP, PRODH, PRORP, PROS1, PROSER1, PRR14L, PRR35, PRTN3, PRUNE2, PSD3, PSG2, PSG8, PSKH1, PSMB9, PSMD3, PTAFR, PTBP2, PTCD2, PTCH2, PTCHD4, PTDSS1, PTEN, PTGDR, PTGFR, PTGIS, PTK7, PTPN1, PTPN21, PTPN5, PTPRD, PTPRF, PTPRG, PTPRM, PTPRN2, PTPRR, PTPRS, PTPRT, PTPRU, PUM2, PUS7, PWP1, PXDNL, PXT1, PYHIN1, QPCT, QRICH1, QTMAN, R3HCC1L, R3HDM2, RAB10, RAB11FIP4, RAB31, RAB38, RAB3IP, RAB6B, RABEP1, RABGAP1, RACGAP1, RAD17, RAD51B, RALA, RALB, RALGAPA2, RALGPS1, RALYL, RAMACL, RAMP2, RANBP3L, RANGAP1, RAP1GAP2, RAP1GDS1, RAPGEF2, RAPGEF5, RARB, RARS2, RASGEF1A, RASGRF1, RASGRP1, RASGRP3, RASIP1, RASSF2, RASSF9, RB1, RBAK, RBFOX1, RBFOX2, RBM14-RBM4, RBM20, RBM34, RBM45, RBM47, RBM6, RBMS1, RBMS3, RBMX, RDH16, RECK, REEP3, RELN, REPS1, RERE, RETNLB, RFT1, RFWD3, RGL1, RGPD1, RGPD3, RGR, RGS17, RGS6, RGS7, RHBDF1, RHD, RHOBTB3, RHOD, RHOQ, RHOT1, RIC8B, RIF1, RIGI, RIMS2, RIMS4, RIPOR3, RIT2, RLN2, RNASE1, RNF185, RNF212B, RNF216, RNF44, RNF8, RNFT1, RNLS, ROBO1, ROBO2, RORA, RPAP2, RPL19, RPL39L, RPL4, RPS10-NUDT3, RPS6KA1, RPS6KA2, RPS6KB1, RPS6KC1, RPTOR, RRBP1, RRM1, RSF1, RSPH14, RSPO3, RSRC1, RTTN, RUNX1, RUNX2, RWDD1, RXRA, RYR3, SACK1B, SAMD12, SAMHD1, SAMTOR, SANBR, SARDH, SASH1, SAT2, SATB2, SBNO1, SCAPER, SCARA5, SCCPDH, SCD5, SCEL, SCIMP, SCML4, SCN10A, SCN11A, SCN8A, SCUBE1, SDHA, SDK1, SDK2, SEC24A, SEC61A1, SECISBP2, SECISBP2L, SEL1L, SEL1L2, SELENON, SEMA3C, SEMA3D, SENP5, SEPSECS, SEPTIN9, SERAC1, SERGEF, SERPINB13, SERPINB5, SERPINE2, SERPINI1, SESN1, SESTD1, SETBP1, SFI1, SFRP2, SFSWAP, SFT2D1, SFTA2, SGCZ, SGIP1, SGSM1, SH3PXD2B, SH3RF3, SH3TC2, SHANK2, SHANK3, SHARPIN, SHC3, SHISA5, SHISAL1, SHOC1, SHOC2, SHROOM3, SIAH1, SIGLEC5, SIMC1, SIPA1L1, SIRAL1, SIRPB2, SIX4, SKAP2, SLC12A2, SLC12A7, SLC13A3, SLC14A2, SLC16A12, SLC16A7, SLC18A2, SLC1A7, SLC20A1, SLC22A15, SLC22A25, SLC24A3, SLC25A13, SLC25A15, SLC25A19, SLC25A21, SLC25A41, SLC26A7, SLC26A9, SLC27A6, SLC29A2, SLC2A1, SLC2A11, SLC2A13, SLC2A7, SLC30A1, SLC35D3, SLC35F1, SLC35F2, SLC35F5, SLC37A1, SLC38A12, SLC39A11, SLC39A14, SLC3A2, SLC44A1, SLC49A3, SLC49A4, SLC5A1, SLC5A12, SLC5A6, SLC6A11, SLC6A19, SLC6A5, SLC7A13, SLC8A1, SLC8A3, SLC9A2, SLC9A8, SLC9A9, SLCO1C1, SLCO3A1, SLF1, SLIT1, SLIT3, SLMAP, SLN, SLTM, SLX4IP, SMAD3, SMAP1, SMARCA2, SMARCA4, SMCHD1, SMCO3, SMG1, SMG7, SMOC2, SMU1, SMUG1, SMYD3, SMYD4, SNAP47, SNAP91, SNCAIP, SND1, SNPH, SNTG2, SNX13, SNX2, SNX24, SNX29, SNX8, SOBP, SOCS5, SORBS2, SORCS1, SORCS2, SORCS3, SOX13, SOX5, SPAG16, SPAG6, SPAST, SPATA16, SPATA17, SPATA3, SPATA31A1, SPATA6L, SPATA7, SPCS2, SPCS3, SPECC1, SPG11, SPIDR, SPINK13, SPINK4, SPINT2, SPMAP2L, SPMIP7, SPNS3, SPO11, SPOCK1, SPOCK3, SPOP, SPRN, SPSB4, SPTA1, SPTBN1, SPTLC2, SQOR, SRCAP, SRGAP3, SRP72, SRPK2, SRRM4, SRSF4, SSBP2, SSC5D, SSH1, SSPN, SSTR3, SSU72L1, ST18, ST8SIA6, STAB2, STAG1, STAM, STAMBP, STAMBPL1, STAP1, STARD6, STARD9, STAT5A, STK32B, STK33, STK39, STMN4, STOM, STPG1, STPG2, STRN3, STUB1, STX12, SUCLA2, SUFU, SUGCT, SUGP2, SUGT1, SUMF1, SUN1, SUN2, SUPT20H, SUPT3H, SURF4, SUSD6, SV2B, SWT1, SYCP2, SYNE1, SYNE2, SYNGAP1, SYNPO, SYNPO2, SYT1, SYT14, SYT17, SYT2, TAAR6, TAB2, TACC1, TACC2, TACR2, TAFA1, TAFA2, TAFA4, TAFA5, TAOK2, TAX1BP1, TBC1D1, TBC1D15, TBC1D22B, TBC1D9, TBCA, TBCD, TBX2, TBX21, TBX5, TCAIM, TCERG1L, TCF12, TCF4, TCL1A, TCP11, TCTN3, TDRD1, TDRD12, TDRD5, TDRP, TEAD1, TECR, TECTA, TEKT5, TENM2, TENM3, TENM4, TENT4B, TEX14, TEX30, TEX9, TG, TGDS, TGFBR2, TGFBR3, THSD4, THSD7A, THSD7B, THUMPD1, TIAM2, TICRR, TIPARP, TIPE3, TLCD3A, TLE2, TLE3, TLL2, TLN2, TLX2, TLX3, TMBIM4, TMC2, TMC4, TMC6, TMEM132C, TMEM132D, TMEM135, TMEM144, TMEM156, TMEM158, TMEM161B, TMEM163, TMEM178A, TMEM178B, TMEM182, TMEM184C, TMEM192, TMEM196, TMEM220, TMEM231, TMEM233, TMEM250, TMEM255B, TMEM40, TMEM87B, TMPRSS5, TMPRSS7, TMTC2, TMX2, TMX3, TNFRSF11B, TNFRSF8, TNFSF11, TNIP1, TNKS, TNNI3K, TNR, TNRC18, TNRC6A, TNRC6B, TNRC6C, TNS3, TOGARAM2, TOM1L2, TOPBP1, TOPORS, TOX, TOX3, TP53I11, TPD52L1, TPP2, TPRG1, TPRKB, TPRX1, TPTE2, TRABD2A, TRABD2B, TRAF2, TRAF3, TRAF3IP2, TRAP1, TRAPPC3L, TRAPPC9, TRDN, TREH, TRIM27, TRIM37, TRIM44, TRIM62, TRIM69, TRIM9, TRIP11, TRMT1L, TRMT61A, TRPC4, TRPC6, TRPM1, TRPM2, TRPM8, TRPV5, TRRAP, TSC1, TSC22D4, TSEN15, TSHZ2, TSPAN14, TSPAN17, TSPAN18, TSPAN8, TSPEAR, TTC13, TTC21B, TTC27, TTC28, TTC29, TTC34, TTC7B, TTLL11, TTLL12, TTLL5, TTYH1, TUFM, TUNAR, TXNL4B, TXNRD1, TYW1B, TYW2, U2AF1, UAP1, UBE2E2, UBE2E3, UBE2F, UBE2L3, UBE2Q2, UBE2QL1, UBE3B, UBE3C, UBN1, UBQLN1, UBR3, UBR4, UBXN2A, UFL1, UHMK1, ULK2, ULK4, UMODL1, UNC13C, UNC5C, UNC5D, UNC80, UNC93B1, UPF1, UPK3B, UPP2, USH2A, USP13, USP15, USP25, USP28, USP31, USP32, USP34, USP37, USP38, USP42, USP46, USP53, USP8, UTP23, UTRN, VAV2, VAV3, VCAM1, VDR, VEPH1, VILL, VIPR1, VIT, VNN1, VPS13A, VPS13B, VPS13D, VPS36, VPS37A, VPS37B, VPS53, VPS72, VPS8, VSNL1, VSX2, VWA8, VWC2L, VWF, WASF2, WASHC5, WBP2NL, WBP4, WDFY2, WDR17, WDR20, WDR35, WDR37, WDR49, WDR59, WDR7, WDR70, WDR72, WIPF2, WIZ, WNK2, WNK4, WNT10A, WSCD2, WT1, WWOX, WWP2, WWTR1, XIRP1, XIRP2, XKR4, XKR6, XRCC4, XRN1, XRN2, XRRA1, XXYLT1, XYLT1, YEATS2, YTHDC1, YTHDC2, YTHDF2, ZBTB20, ZBTB21, ZBTB48, ZC3H11A, ZC3H18, ZC3H7B, ZC3HAV1L, ZCCHC10, ZCCHC14, ZCCHC4, ZCCHC9, ZCWPW2, ZDHHC14, ZDHHC5, ZFAT, ZFHX3, ZFPM2, ZFYVE28, ZGPAT, ZMAT4, ZMIZ1, ZMPSTE24, ZMYM4, ZMYND19, ZMYND8, ZNF100, ZNF124, ZNF143, ZNF148, ZNF208, ZNF236, ZNF26, ZNF263, ZNF264, ZNF292, ZNF326, ZNF365, ZNF385C, ZNF407, ZNF510, ZNF516, ZNF569, ZNF598, ZNF600, ZNF609, ZNF649, ZNF675, ZNF706, ZNF724, ZNF793, ZNF804A, ZNF804B, ZNF839, ZNF875, ZNF90, ZP1, ZPLD1, ZRANB3, ZSWIM5, ZXDC, ZYG11B, ZZZ3
Column: NIHMS1543216-supplement-3.xlsx-Sheet1-symbol
Caption: among the 83 coding de novo variants (11 LoF + 72 non-synonymous variants; see **supplementary Table 1**)

Paper: PMC10754065 (part 1 of 2)
